Gene lists read by software from the paper's tables and supplementary files (Rummagene). Names were converted to human gene symbols, whatever the organism studied; row order is not kept.

Genes (10): ATP5PF, F10, F11, F12, F2, F3, F5, F7, F8, F9
Column: 41598_2023_Article_49667.nxml--Function
Caption: details of the four benchmark problems utilized in our experiment are delineated in Table **3**  CEC 2020 test functionsF1F2F3F4F5F6F7F8F9F10F11F12F13F14F15

Paper: PMC10721925
